Gene lists read by software from the paper's tables and supplementary files (Rummagene). Names were converted to human gene symbols, whatever the organism studied; row order is not kept.

Genes (16): CCL2, CCL20, CCL3, CCL8, HTR1A, HTR2A, HTR2B, HTR4, HTR7, IL10, IL22, IL6, LBP, MRC1, SLC6A4, TPH1
Column: supplemental_materials_wrae166.pdf-4-Genes

Paper: PMC11421149
